Paper: PMC10344796
Gene lists read by software from the paper's tables and supplementary files (Rummagene). Names were converted to human gene symbols, whatever the organism studied; row order is not kept.

Column: main.pdf-238-Unnamed_0
Genes (7): CCL5, CD8A, IFI27, IFIT1, IRF7, IRF9, RIGI
